Paper: PMC13791376
Gene lists read by software from the paper's tables and supplementary files (Rummagene). Names were converted to human gene symbols, whatever the organism studied; row order is not kept.

Column: v1.xml-Table_1-Gene
Genes (6): C3, CTSC, LPAR3, MAPK3, STAT3, THBD
